Gene lists read by software from the paper's tables and supplementary files (Rummagene). Names were converted to human gene symbols, whatever the organism studied; row order is not kept.

Genes (9): ACTC1, SIX1, CEACAM1, SLC4A7, LYN, MYO5A, RTN4R, KRAS, STC1
Column: Table_6.xlsx-Sheet1-9_common_elements_in_List_1_and_List_2
Caption: to be targets of miR-30e-5p by more than four websites ( Tables S5 and **S6**)  Click here for additional data file

Genes (231): GBE1, NEU2, CEACAM1, KCNJ11, GSTM3, PCSK1, TNNI2, TNNT3, CKM, SMARCD3, PTGER3, KCNC2, ART3, PDE1B, CDADC1, MAMDC2, SCN4B, CHST3, PVALB, CNTNAP1, CPT1B, COQ8A, SLC4A7, THY1, FABP3, UPB1, AQP4, SSTR1, TRDN, PPP1R1A, CXCL2, SLC25A4, WFS1, CORO6, SCN7A, ETFDH, PFKFB1, RGS4, MYOM1, GPNMB, DNAJC21, CXXC4, CRYBB1, HSPB2, GSN, IL15, CXCR2, KCNK3, AMPD1, A4GALT, PRKCQ, HLA-DMA, CACNA1F, ADORA2A, CAV3, LCN2, CRYAB, FOXO1, GPD1, S100B, TNNC2, MPZ, TTN, P2RY6, SFRP2, SYNM, TNFRSF1B, ATP2A1, MMP8, FGR, SIX1, BTBD1, UGP2, AGER, ECI1, ATP1A2, KCNK4, CLIC5, NEXN, CAP2, MYO5A, CD14, ANK1, TMOD1, LST1, ALDH1A1, IL1RN, CCL4, CES1, PHKA1, GYG1, ATP1B4, ASB12, MB, CDK6, EEF1A2, PLSCR1, COX6A2, CACNA1S, MEFV, NINJ1, PGAM2, GPC3, LEF1, KLHL41, SLN, PXMP2, MPC1, TRIM54, NDRG2, AKAP6, FABP4, UBE2B, CACNG1, HADHB, PYGM, MYBPH, IGFBP6, DDR2, CD200, PKIA, HSPB3, DLAT, RASD1, TCEA3, HRH2, RTN4R, SMPX, BTG2, PDE4DIP, CA3, FEZ1, CPT2, IGFBP5, DDIT4L, FXYD1, RYR1, WNK1, TG, PTGER2, SHOX2, GLIPR1, VAMP5, ATP5F1C, RIT2, PHKG1, CCL3, LDHB, P2RX1, HIBCH, PLEKHB1, LYN, SCN1B, MTUS1, EPHA3, CAVIN2, ACTA1, BNIP3, SYT9, BIRC3, ACADL, ANK2, PTGDS, MYBPC1, SST, ACO2, ADCY2, ACADVL, SLC25A11, PGLYRP1, MBP, ACAA2, CYCS, GMFG, MDH2, ENO3, RTN2, GOT1, FEM1A, KRAS, SERPINA10, MYH4, HSD17B1, RCAN2, ALDH6A1, FOXC2, PRSS1, STC1, EPHA7, HSPB6, ADGRF5, PPP1R3C, KMT2E, MACROD1, GMPR, HMOX1, PFKM, MYL11, MDH1, NAPSA, NDUFS1, KYAT3, MT3, VTN, BAMBI, UBAC1, PHYH, ASCL2, ANP32A, MAS1, ACTC1, HRC, ASB2, PLPP3, PDLIM3, NRG1, AOC3, TRIB1, TPM1, PDK2, CYBB, WIF1, AGO2, KL, CHRNB1, MYL1, CDH2, PIP4K2A, SLC2A4, FGF8, NDUFA9
Column: Table_3.xlsx-Sheet1-Unnamed_4
Caption: analyzed, 372 genes were found to be differentially expressed in tongue SCC tumors ( **Table S3**)  Click here for additional data file

Paper: PMC8315965
